Gene lists read by software from the paper's tables and supplementary files (Rummagene). Names were converted to human gene symbols, whatever the organism studied; row order is not kept.

Genes (974): ADGRL2 HIP1R FRMPD4 IL6ST PDE8B ZFHX3 ANKRD44 MTUS1 KCTD8 PLXNA4 RAP1A RAPGEF4 TBC1D22A UTY NFAT5 FCHO2 RASSF8 KIF5C PABPN1 PLP1 NCAM2 CBFB LIMS1 GABARAPL2 SMG1 ITPR1 RPL18 NSF BRINP1 HIF3A CDH12 DNMT3A ARHGAP24 LRRTM4 CDYL ITSN1 FAM193A ATP8B4 CSMD3 GOLGA8B CRIM1 PRKAA2 TMEM132B COMMD10 HMBOX1 SLC4A4 BCL6 RAP1B USP15 ROCK1 TLN2 TRAPPC9 ARHGAP17 ASB3 SDCCAG8 MKLN1 IGF2R PPM1E EPHA7 CELF4 TBCD ORMDL1 PLPPR5 TBC1D1 GRM1 BRD4 TRIM2 SUCLG2 GALNT2 ZHX2 PTPRJ SOBP SSH1 DNAH7 TBC1D14 FAM120A CCNI TMEFF2 CHST11 SAT1 KCNJ3 HINT1 CSRNP3 FAM168A DNAJC6 GRIN1 PDE10A SUZ12 SAMD12 NCOR2 ZMIZ1 ENTREP2 NUAK1 FAIM2 LUC7L2 PGRMC1 STAG1 SYN2 MARCKSL1 GABRB2 ACIN1 GAK BAZ1B NALF1 RAPGEF1 MBP KHDRBS3 KCTD16 CLIP1 SMAP2 AP3B1 PKP4 RASGRF2 CADPS MARK2 ADAMTS19 SLC9A9 MAP3K13 STAT5B MKNK1 IGSF8 BOD1L1 ADD1 C8orf34 SHISA9 ACACB EPS15 SH3KBP1 KSR2 GNAI1 ADARB2 ADGRB3 FARP1 MPPED2 NETO1 KMT2C SYNPR CST3 INPP4A GRIA1 SLC35F1 PACS2 DGKB FBXO11 CACNG3 MTMR7 REEP5 NUMA1 CSMD2 COXFA4 HYDIN PLPPR1 SYNRG SYT17 AVL9 ARFGEF3 LINGO2 NDFIP1 SCN2A ABL1 KIF2A RPS28 KCND2 JAZF1 ELF1 DIP2B CTNNA1 TMEM108 MAML2 ITPK1 NELL2 PITPNC1 CRLF3 ERC2 CELF1 BEX1 DYNC1H1 NLGN4Y RPS6KA3 VPS13D CDH8 ST6GALNAC3 NFIB ITM2C UBE3A MT-ND5 RGL1 ARHGAP31 KCNH8 ATL1 TANK KCNMA1 COX7C ABCA5 SLC35F3 DISC1 RYR3 ZNF565 STAT1 LDLRAD4 PTPRT ITM2B NKAIN3 ANKRD12 ELL2 NUDT3 ARRB1 PCDH15 MAPKAP1 KCNIP4 SKAP2 SNRPN P4HA1 KDM2A VSNL1 LYST SORCS2 UBAC2 UNC5D ANKS1A SPECC1 PDXK JARID2 PLEC ARHGAP44 KCNJ6 ANK3 ZMAT4 BCL2 RPL19 COX4I1 RIMBP2 MYO1E MEIS2 CDK5RAP2 STIM1 FMNL3 CNTNAP5 PRMT2 TMEM59L PCDH17 GALNTL6 MT-CO1 RNF19A ADRA1A ATG7 DLG2 PEX5L SLC1A3 SLC24A3 DNM2 DOCK8 CACHD1 KCNB2 NME3 NPAS2 PLPPR4 SGIP1 FMN1 SNED1 KIF3A KDM5A CACNA2D1 FOXO1 LRRN1 PDE4B OMG HNRNPDL WASF2 SEZ6L ST6GAL1 RPL28 SCD OPCML MT-ND1 BDP1 TLK2 TAF3 SASH1 TARBP1 ZFYVE16 XYLT1 ANKRD11 DGKI ARHGAP12 SLC44A5 LRP4 CREBBP ADAM22 BEX2 IGF1R PDE1A FHIT RTN1 SH3BGRL TCF25 CAP2 OLFM1 ZNF385D MAP3K3 RPS12 SFXN5 WIPF1 SFSWAP ABHD12 HOMER1 STMN1 MACF1 PACS1 URGCP HS3ST5 VPS53 CLSTN2 OCIAD1 ARID1A PPFIA1 WASF1 SKI NEK7 RPS24 PPP6R2 KCNQ3 CDC42BPB DLGAP2 PTN DAB1 PELI1 SLC25A12 CTSB ITPKB RIMS1 UBR4 FTH1 RAB10 FRMD5 PTPN9 SORL1 ERBB4 ST6GALNAC5 ARHGAP22 MFN1 PTPRD DENND1A ABR PELI2 BPTF JAK2 PDSS2 TENM2 TNR PPFIA2 NFIA RPL30 HELZ IRF2 RPS8 PDE3B ASPH SQSTM1 PKN2 GRIN2B RAB31 RPTOR UMAD1 PTEN DNAJB6 MCF2L CTNNA3 SORBS1 CTIF CREG2 MANBA CD47 GRM5 STK3 LY6H PAK3 CD81 KCNIP1 CDK14 RPL35A LPP NELL1 RB1 KAT6A SMAD3 NUDCD3 NCALD RAPGEF6 CEP170 MACROD2 CNTNAP2 FOXP1 GRB2 MORC3 SPOCK3 PACRG EIF1 MBNL1 ATF6 RIC3 GABRG2 CLDND1 TBC1D4 ATCAY CLMN SEC14L1 DIP2A C6orf62 ST7 LRCH1 STMN4 ZNF516 UBE2E1 PHF20 KAZN MCTP1 PCLO PACSIN2 DIP2C BMP2K MAML3 RPS27A MAN1C1 MTHFD1L ITPR2 AHCYL1 SPIDR ABCC4 RCN2 TSPAN7 GLUL EPHA6 RPL37 STXBP5L TTC7A ZBTB16 RUNX1 CNTN4 SARAF SPATA6 SKP1 NOVA1 NEK10 PEBP1 GRIN2A NFIC ANKS1B ATP8A2 GPR158 RORA GNG7 MEF2A CHRM3 LIFR MT-ATP6 ZFC3H1 SLC7A14 ZNF721 SORCS3 ATP1B1 SMURF2 LHFPL2 SUSD6 GPC6 FOXN3 GABRG3 MSI2 MGAT4A ELMOD1 FRRS1L DOK6 UGT8 SAMD4A RAD51B GRM7 BCL11A HCN1 IRS2 CNKSR2 SMARCA4 CCNY LRFN5 ZFAND6 PPP6R3 TUBA1A PLCG2 JAK1 TRIO IMMP2L GABRB3 PPP2R5C MT-ND3 RAB3C SLC12A2 EP400 UTRN ZNRF3 RHOBTB3 GNAQ ZFAND3 CABLES1 PIAS1 LRRC8B PTPRZ1 IGSF21 CCSER1 GNA12 EHMT1 APLP1 ADCY2 SLC27A1 MAP1LC3A SEC62 MTURN DYNLL1 SLC1A2 ROBO1 DNAJC5 AP2A2 MT3 AFF1 DOCK7 MMP16 FYN THSD7A OGFRL1 SYNDIG1 GPC5 CAPZB GRIA4 RALGAPA2 ZNF536 SSBP3 MARK3 SLC39A11 ZHX3 FNDC3B DTNA FOXK1 AEBP2 CAMK4 PHACTR1 PRRC2C FGGY MINK1 BMPR1A ATP6V0B ERI3 GTF2I RPL5 ELF2 GSTA4 NUMB SNAP91 PRKCA EPN2 DST FCHSD2 SLC4A10 MFF DYRK1A GOLGB1 FHL1 RBMS3 PDPK1 MEF2C GOLGA4 ITSN2 NACA HK1 CDH13 FGF12 ZNF710 ATP2B1 ASAP2 NLGN4X FKBP5 SLC39A10 TMEM59 RPL6 APPL2 CCPG1 BRINP3 EDIL3 SCN1A BEX4 CADPS2 KIAA1217 TUBB2A CIRBP BIN1 XKR4 TRPS1 GRIA3 INPP4B SAFB2 GUK1 CACNA1E EFNA5 KIF26B CLEC16A GABBR2 EPS8 PHF21A SRSF2 SEZ6L2 RIMS2 FEZ1 SLC24A2 SIRPA CLASP2 SUB1 KDM4B CEP350 GAP43 CA10 CAST PDE4DIP DCLK1 TRMT11 PRKAG2 BNIP3L KCNT2 HS3ST4 ANO4 WSB1 WDR17 ARL6IP5 STAU2 CABIN1 TTC3 MAP3K5 HNRNPH1 SPTLC2 DMD STX7 ATP10B PICALM CSMD1 RPS7 GLRB CLIP2 CYTH1 GPX4 HHIP AKAP10 TCF7L2 RAB30 BSG RPL32 AK5 SORT1 CNTN5 SDK1 DPYSL2 RPL37A HSP90AA1 DLGAP1 RPLP1 EML4 ZFPM2 ANKUB1 NCOA3 BACH1 DCC IL1RAPL1 BTD CFLAR BAZ2B CAMK2G CHL1 SH3GL3 GNAL NMNAT2 ACTG1 SETX FBXL2 SYT14 CALM1 INPP1 SHC3 ZNF804A RNF216 PLD5 PDE5A S100B VOPP1 CAMK2N1 RYR2 XPO1 LPIN2 NFATC3 PTGDS TPK1 AKAP6 RGS7BP CPQ DSCAM NHSL1 PCSK2 NFE2L2 LARP4B PTPRE GRIK2 USP9Y MDH1 ANKRD28 PFKFB3 BCAR3 GDAP1 KCNK1 UNC79 FAM110B SGCZ KCNMB2 SEMA5A PTPRR ASH1L ZNF280D ARHGAP26 FRMD4A GNB1 UPP2 GRIK1 KIF13A GSN VTI1A CNP STAT3 UPF2 PTPRS PCCA PRICKLE1 NKAIN2 EPHA5 HECW2 SNX29 TSC22D1 GALNT13 RASSF4 DENND4A LUZP2 GAB2 HERC2 ZFP36L1 PARD3 SCG5 GPBP1L1 DOCK3 LRP1 CHD7 KIF1A MAP2 RBM4 BASP1 ETV6 RTN3 LMTK1 RPL11 CUX1 ATP8A1 AHI1 LRRC7 DPP6 ATM ATRNL1 LIPA MAP4 SCN3A RABGEF1 RAD50 NLGN1 CDH9 RPL7A HS6ST3 NRXN1 LRIG1 NIPBL SRGAP1 SAT2 RBFOX1 UNC80 DIAPH2 SFMBT2 CDH10 USP53 CTBP2 KDM6A EPB41L2 DNER PUM1 ST3GAL3 ICA1L PTPRO ELMO1 CUL1 PREX1 FAM120B SYT16 RPL13 AHCYL2 SLC44A1 SGCE NALCN RAB11A SUSD4 SPEN RGS7 FGF14 TNRC18 MYT1L AGPAT4 SCG3 ZNF609 MEMO1 SNAP25 ATP6AP2 RAB1A NBEA MT-ND2 RALYL PUS7L TPCN1 ATP6V0E2 STMN2 ADGRV1 DYNC1I1 CELF5 MDGA2 TMEM178B NUFIP2 ZSWIM6 GLIS3 NAIP SCAF11 TTLL7 LRRC4C SOX6 NRXN3 NCK2 GRIA2 TMEM132D SMG6 TACC1 MFHAS1 DOCK4 ENPP2 CXADR CAMK1D ATP1A2 RBM33 NOS1AP PTPN2 MT-ND4 TNS3 ATP11A TENM1 RPS15 STX8 MERTK YWHAH RPL14 MAPK4 CADM2 RPS14 HIPK3 KIAA1671 CAB39 SPECC1L ASTN2 CDH18 ANKRD36 RPLP2 KCNC2 PLXNA2 NME7 ROBO2 TAB2 SIPA1L2 MLLT3 IPCEF1 ARPP21 APP SNTG1 RNF149 TRAK1 DPY19L2 SHISA6 PHC2 PCDH7 TF RPS6KA2 ATXN7 MOBP RPL15 FGD4 TBL1X RAPGEF5 TENM3 PAK2 TUSC3 CCND3 SRSF6 ST18 SYT1 ARHGEF4 SLAIN1 NPTXR DOCK1 GAPDH FAU AGO2 CACNA1B DNAAF9 SLC25A37 HIF1A PID1 HIVEP3 SCN8A RPL10 LRRTM3 GDI1 FAM171B SLC20A2 PTPRN2 SH3RF3 BCR PAG1 PRR14L LRRC37A3 SLC22A23 FAM13A KALRN LRP1B SYP WWOX PHACTR3 SND1 SRGAP2 AKAP13 NEGR1 MED13L TULP4 HMGN3 GPHN RUNX1T1 PCSK1N LANCL1 RPL34 NPL FOXO3 MTUS2 CSGALNACT1 MGAT5 PTGR1 SRRM2 SSH2 GRIP1 KIF16B MYO9B SRP14 PPP1R9A RPS27 ACTN4 ASTN1 BCAS1 PLXDC2 CMIP HDAC4 MGAT4C CYFIP1 CALY MED12L
Column: ADVS-12-e05779-s005.xlsx-Adult_vs_Elderly-Supplementary_Table_2_Molecular_differences_between_Adult_and_Elderly_groups_overall_and_across_cell_types

Genes (717): CDK5RAP3 ITPK1 PTN PFKP EMX2 NLGN4Y MERTK CBFB NDRG1 AP2A2 PPFIA2 BCAN LMO3 SIPA1L3 ARHGAP26 ZMIZ1 CFLAR STK24 TLK2 KIF2A PLXNA2 RPL10 LRRC3B CHD9 TGFBR3 PRDM16 CACNA2D3 CSNK1E ETV6 CSPG5 ALK GDAP1 NRP1 ZFYVE28 SLC9A9 CAMTA1 PPP1R9A TNS1 SLC30A10 LAMA1 PIP4K2A MGST1 DENND1A DYNLL1 FXYD1 NRIP1 CLDN10 PRKD1 SKI ANKS1B WASF3 PDE4D SPARCL1 SNTB1 PRR14L MED13L DAAM2 NUDT3 BRD4 ECE1 GRM3 TUBB2B SEC14L1 SEMA6A SCG3 DPP10 HMGN3 LUC7L2 CDYL RGL1 NUDCD3 NFATC3 DHRS3 HEATR5A WASF2 CHST1 BCAR3 PCCA RGS7 ZBTB4 ASAP2 DOCK4 GPCPD1 RPS24 KCNQ3 CTNND2 USP9Y PNPLA7 NUFIP2 FOXN3 LIMK2 FAM168A PSMG4 CEP85L DAB2IP SETX TTYH1 RAVER2 EGLN3 SPEN HDAC4 NKAIN4 BCAT2 TBC1D22A NFIC DAAM1 MAML3 SLCO1C1 EHMT1 ZCCHC24 ABLIM1 PITPNC1 SLC7A2 PLCH1 LRIG1 LRRC4C SYNPO2 EPB41L1 ZNF44 MAP2 SFMBT2 ZNF423 SUFU HPSE2 TNC APP RPL37 COBL ANKRD12 ARHGEF10 ATP6V0A1 ERI3 FAM184A HNRNPDL PTPN9 ASB3 PITPNM2 C3orf70 SEMA4B RPL32 GATAD2A RAPGEF6 DNMT3A RBMS3 ARHGEF17 GLUD1 ATF7 COLEC12 ATP11A GTF2IRD1 ARHGAP39 CNN3 SLC39A11 TBCD CACNA1C SLC15A2 FTH1 MAPRE2 GTF2I URGCP ACSS3 CUX1 RHOJ RASA3 WIF1 PREX2 ZSCAN18 CLIP4 SAT2 KATNAL2 VPS53 AMZ2 RIC3 RHOBTB3 LRRTM4 C2CD2 DCAKD QTRT1 COL5A3 SUZ12 RNPC3 CDK5RAP2 KREMEN1 CABIN1 KLF9 EDNRB PPP2R5C BBS9 SLC20A2 HEPN1 LCNL1 EYA1 NKAIN3 ACADVL PREX1 MARK3 SPECC1L CNTFR NTRK3 SORBS1 TANC1 ZNRF3 CKB RHPN2 NEO1 POU3F2 HSPB1 DST SLC25A36 SMYD3 MED12L MKLN1 PLSCR4 RNF216 TTLL3 TBL1X MAPK4 RORB ELL2 HNRNPH1 ACTG1 ETNPPL RNF150 DNAH7 AMER2 ZMAT3 NPAS2 FARP1 STXBP5L CLIP2 TTC14 MRPL41 TGFB2 CAMK1D TRMT11 AHCYL1 RHOB ALCAM ID2 PRKCA MAT2A GLI3 SMARCA4 TCF25 CPE BOC NDRG4 GRIK2 ITPKB MLC1 FGFR2 MAOB ABAT RREB1 RIMKLB FAM107A PKNOX2 SERF2 RYR3 HYDIN SLITRK2 RILPL1 SGCD CERS4 NCOR2 AFF1 SDK1 TPT1 MTHFD1L USP54 COL11A1 TTPA SLC25A29 HS6ST1 DIP2C KDM4C CDH23 BCL6 CNTNAP3B TMEM132B CERS6 PLCG1 ADGRV1 GPC1 RNF19A GYS1 RPL11 JAK1 APC NFIB TSPAN7 MAP4 MNAT1 STPG2 SLC43A2 SLC13A3 CALM1 PI4KA CAPZB KCND3 ZNF280D XRRA1 GFAP PALM CHD7 HES4 PC IL6R FOXO3 NEK6 MYLK UNC5D RXRA RAPGEF1 PHACTR3 SLC8A1 ITM2C GLG1 SPOCK1 SRSF5 KIF1A GNA14 HS2ST1 GLIS3 NRXN1 SIMC1 SRSF6 MACF1 ANGPT1 C2orf72 GLI2 DPY19L1 PAPLN PHYHD1 FOXP1 HIPK3 ST7 DDX24 TMEM108 ADARB2 FRMD5 DPYSL2 HIVEP2 GNA12 EEF2K GRIA2 LRRC7 ATXN7 RAB30 CAMK4 FGFR3 DTNA DLG5 CHD4 GJB6 VCAN TRIL ANKFN1 PRNP SMG1 DIO2 GAK CAMK2B ESRRG SNX29 SLC22A23 SEC62 TRAF3 CLK1 BRINP3 ARHGEF11 OSMR MGAT4C HSPA1A RABGEF1 KIAA1755 AGO2 NTNG1 ORMDL1 PRKG1 PRRC2C FGD4 PFKFB3 RPS25 LRRN3 ENHO FOXK2 MKRN3 INPP1 CDH4 ENTREP1 BDP1 PABPN1 PCLO GARNL3 RNF220 AKAP6 OTUD7A MAP4K4 MEMO1 KCND2 MAN1C1 XPO1 CABLES1 ASAP3 TMEM164 NOVA1 MINK1 SAMD4A ACACB NDRG2 C10orf90 PAMR1 FCHSD2 MYO18A ARHGAP35 MAP3K14 PDZD2 PADI2 MSI2 UMAD1 GINS3 ITGB4 ENSA RBFOX2 CLEC16A MARK4 HIP1R ALDH1L1 UBAC2 FBXO42 CYB5B COX7C CTSH LDLRAD4 TNRC18 ST6GAL1 ZNF521 NAIP ANKRD11 AQP4 TRAK1 SHISA6 KDM6A CRYAB SMG6 FYN AHDC1 ACTB DCLK2 SGMS1 MT1E COX20 NSMF EVA1C SELENBP1 SORCS2 MYO9A RGS12 STAU2 S100B SYT1 PSD3 SQSTM1 CIRBP SERINC5 UNC5C PDE3A OSBPL6 U2SURP GABBR1 KDM5A BPTF LIMS1 RFX2 FAM120B MT2A NTRK2 SMAD3 PKD2 INSR OTUD7B TESK2 NAV3 FAM20C BMAL1 IGFBP7 NBPF1 SYT17 NR2F1 BTD SCRG1 PHF21B CACNA1A KDM4B ANO8 STAT3 TRAPPC9 ELF2 KCNMA1 ZBTB16 FGF14 DIP2B PON2 AGL ATP13A4 TTC7A NME3 PRKAG2 RPL37A SH3PXD2B BCR RFX4 MFF NAV1 FOXO1 PLEKHA5 GRID2 ATP2B2 CHPT1 GPC6 ZMYND8 KIAA1671 CPT1A ADAMTS9 AASS B4GALNT4 SSBP3 IMMP2L LAMA4 SON ERBB4 MYH9 NFE2L2 ADCY2 LRRC37A3 ST3GAL1 TSC22D4 NXN FKBP5 VGLL4 GREB1 FAM171B MT-ND5 FUT9 AGFG2 TPD52L1 LRP4 MGAT5 TMEM259 RPLP1 ADGRB3 ZNF721 FSTL5 TULP3 TPST1 ARFGEF2 RAB31 MFHAS1 FAM193A GRAMD1C DGKG DENND4A SNED1 MRAS OSBPL11 AHCYL2 NFAT5 BANP SPTBN4 ST3GAL3 PTPRE KIAA0930 GAPDH NEDD4L ADCY9 IRS2 RAD50 FGF2 HIPK2 RHBDL3 NHSL1 AKAP10 DDIT4 GPM6A ITM2B BCL2L1 RPS27 TMEM132A ASH1L FGFR1 PTGDS PCDH7 ATP9A CTBP2 ULK2 GSE1 SAT1 WDR49 DLC1 CDC42BPB ABR RPTOR GALNT18 AKAP13 PRDX6 IGF1R ULK4 SLC44A3 FIGN HK1 CMIP NSF TENM4 GRINA ZNF345 DNM2 ID4 PACS1 RBPMS GPT2 NAV2 AGBL4 CCND3 RGS20 ARHGEF3 MT-ND3 AASDH DPYSL3 NACC2 MT3 CNTNAP3 WLS AGAP1 PDE4DIP CLIC4 PARD3 SSH2 DPP7 KLKB1 ST6GAL2 GABRA2 PIP5K1A OAT SH3RF3 RAB11FIP3 ROBO3 AP3B1 DDX5 PTPRF YY1AP1 HIF3A DNAJC5 CNKSR2 DCLK1 FOXK1 FBXL20 APOE TMEM47 CDH10 SORT1 SPECC1 DMD ARID5B ZER1 ARID1A ZFHX3 PDXK TMEM132C GNG7 NEGR1 KAZN PIK3C2A PDE5A WDR17 UTY AHNAK MYBPC1 JARID2 INPP4B PPP1R1B SLC6A11 RERG JUND HSPA12A SERPINI2 PEBP1 CLASP1 TNS3 PTPRJ PGCKA1 GPR173 PDPK1 AGT ZHX2 SLC14A1 PRRX1 RPL23A PHKA1 PACSIN2 GMPR VAV2 TRIO HIP1 SNAP25 CHST11 HERC2 TCF7L2 AKT3 CST3 EIF1 ANGPTL4 SARAF CD38 STK3 RAB10 CEP350
Column: ADVS-12-e05779-s005.xlsx-Astorcytes-Unnamed_0

Genes (697): KCNIP4 HDAC8 RPL13 PLA2G4A HDAC4 MT2A ZMYND8 SYNE2 HDAC7 SHROOM2 ABR DOCK6 AUTS2 TNRC6A ZFP36L1 SUMF1 RPS7 GAPDH NFKBIA DSTN ANO2 TCF7L1 ZEB1 KAZN UACA TBC1D8 MT-CO2 SETD2 NEDD4L RPS3 BICD1 ICA1 ZNF532 NAMPT ABCD3 ACER2 ANGPT2 B2M PARP4 GATAD2A TRIM56 MAP4K4 SLC38A2 TSC22D3 HLCS DNAJA1 RPL28 APLP2 SPIDR GLUL CREBBP LHFPL2 STAT5B PLS3 RAB11A STOM EML1 VWF MAP1B CNKSR3 AFF3 MT-ND3 CARD8 NRP2 ATP9A MCC CLU RHOB EIF1 CTNNA2 LMO2 CSMD1 RPS27 ITM2A RPGR SSH2 ELMO1 CCNI PLCL1 KTN1 RAMP2 SMYD3 TMEM132C NRXN3 BHLHE40 GOLGA4 CLDN5 NSD1 SUSD6 MYCT1 PPFIA1 ATXN2 ISG15 MT1E CHST15 CD46 ARHGEF28 NAV3 DUSP1 ZKSCAN1 SBF2 NKD1 BCR MAP2 ITGB1 TRA2A PPFIBP1 SNX29 CPD ITCH DENND1A CYFIP1 KIAA1671 TRAPPC9 EPN2 ITM2B STX8 RASGEF1B RNF115 RTN4 BSG PLSCR1 GRK5 PKN2 TXNRD1 AVL9 EEF1A1 NCOR2 EFR3B VGLL4 TAPBP SARAF UBB MT-CO1 PPP1R13B BNC2 CDYL ELOVL5 ZFAND5 COL4A2 VAPA CST3 PKM MT-CO3 COL4A1 SLC25A29 HSPA8 CGGBP1 ULK4 ZBTB46 UTY KIAA1549 PITPNC1 TMEM59 RPL36 SNX25 TPM4 INPP5D GBP4 RPL18 TCF7L2 GAB1 SMAD3 YWHAE SULF2 AGAP1 ANKS1A DNM2 TTC7B PELI1 RPL7A NET1 FN1 CNN3 RPS19 VPS53 INSR DCLK2 PKIG MAP3K3 STOX2 CLIP1 DENND3 FTH1 CRIP2 RHOC CLEC16A PHLDB2 HNRNPK PIP5K1C TBCD CEP192 FHIT LINGO1 SLC38A5 EPHA4 KDM2A SLC1A1 SORBS2 USP32 HERC2 RPL10 HGSNAT KLF9 RAB14 OSBPL1A GTF2I ABCC4 KCTD12 HYAL2 KCTD8 STX12 HLA-E HLA-B KDM4B PLSCR4 EP300 TMTC1 FGD4 TRAK1 PHF20 WWC2 YWHAQ THSD4 ARGLU1 DEPTOR SLC1A2 PER3 RPS9 MYO9A HSP90AB1 SRSF3 SPARCL1 SDK1 POMP BASP1 CDYL2 ATP13A3 SORT1 TACC1 ST6GAL1 ARFGEF2 NALF1 TSC22D1 HIF3A HIPK2 IFI27 SKI HSPA1A SLC7A5 CALM1 HNRNPA2B1 NFATC3 CHKA YWHAZ NPAS2 MT-ND5 ANKRD11 CCDC85B HNRNPA3 CREM EGFR DTNA ACSL3 RPL6 WWOX ZNRF3 ARHGAP24 CA4 S1PR1 CMIP ID1 TRIO DDX5 SNED1 BCAR3 GAK APPL2 KLF6 MORF4L1 SFSWAP RPS23 TSPAN14 UBR4 GNG11 DYNLL1 NEK3 TBL1X SH3BP4 RPL37A SDCCAG8 TMSB4X CD81 TMEM44 SKP1 EBF1 SLC39A11 JAZF1 ADIRF NSF RPS14 IFI6 RPS11 FGD5 SHANK3 BTG2 MFSD2A SDCBP CBFA2T2 SRGN NAALADL2 KALRN CDH5 PAQR5 RPS4X TBC1D22A GPCPD1 MYO1E MT-ND1 EPS8 FLI1 PSAP SCARB2 BPTF RBM33 SGK3 SMG6 BACE2 GPR85 RPS27A SLC7A1 UNC13B AFAP1L2 AKAP12 SMAD9 DNAAF9 APOO TBC1D12 ATP9B CLEC14A MYL12B MTHFD1L HLA-A NPIPB5 DIAPH2 RPS28 CANX DOCK1 EFNB2 TIMP3 ZBTB35 IGFBP7 CUL4A BTG1 APBB2 PHYKPL GALNT2 PI4KA TM4SF18 IGF1R PPP2R2D MT-ATP6 UMAD1 CDC42 SLC2A1 ZHX3 UBC ZNF721 PLPP1 PARVB TNRC6B MAST4 MEF2A JAG1 RPTOR IL6ST FOXN3 RPL3 RAPGEF1 IFITM2 TLK2 TDRP ZFYVE28 TAGLN2 YWHAB RNF216 CHN1 CALD1 RPL30 KLF2 PDGFB RBM20 MAP3K5 LAPTM4A ID3 KIAA1328 GIMAP7 SMG1 APP SERF2 VIM FAM193A VPS13D ANKRD44 JUN DIDO1 UBE3C RAD51B LDLRAD3 TMBIM6 FOXP1 TMEM123 TBCA ATP1A1 DIP2C EHMT1 SCARB1 FARP1 MTSS1 INTS6 DPP10 PRKAR1A CALCRL RPS6KA2 UPF3A RPS12 MCL1 RPLP1 RPL32 CTIF AKT3 SUN1 NCOA6 CAMK1D IRAK3 SRP14 RBMS2 USP34 FBXL20 MOB3B HERPUD1 EIF4A2 PALD1 ARF1 FNDC3A FKBP5 SNX3 TRPM3 PPP3CC SNAP25 PROM1 MSI2 SIPA1L3 ZMIZ1 JUND CSGALNACT1 LY6E TSPAN9 CPT1A TAOK3 UVRAG MT-CYB NHERF2 SEC62 RNF144B MSN CAPZB TCF25 XPO1 EGFL7 RPLP2 ESAM RHOA BRD4 SERINC1 STK10 MICAL3 ATP10A CRADD ST7 ADGRL2 SORBS1 LDLRAD4 ASH1L RPL14 SCAPER EGLN1 PEBP1 ACTB ATP11A RPL15 YES1 CLASP1 TTC17 CFLAR PPA1 ABHD2 HLA-C IKBKB ZFHX3 VMP1 NXN ZNF609 TMSB10 ICAM2 IL4R HMGN3 SLCO3A1 RPL8 ATP7B LATS2 ATG7 EEF2 MARK3 SLC3A2 ACYP2 PPP6R2 IFI44 MCTP1 SLC22A23 MT1M APOLD1 IFNGR1 RPS24 RBM6 ATM TULP4 ITIH5 PLP1 DMD TRPC4AP PDE7B TCF4 TNS1 OCLN CRIM1 ETS2 SFMBT2 DAB2IP LDB2 CCND3 LRRFIP1 MT-ND2 NPAS3 CCNL1 NR4A1 CUX1 DLC1 NOTCH4 FAM120B RGCC ERICH1 RPL35A SLCO2B1 BST2 NEDD9 MYL12A ACTG1 ARID1A ARL15 SLC2A3 RCSD1 PRKAG2 ANXA5 MYRIP IQSEC1 CFL1 LRP8 TOX AP2A2 ST8SIA6 GSE1 KIAA0319L ADGRV1 RPL29 MGAT5 MYO5C KMT2A HSPA1B ADD1 NOTCH1 FMNL3 ADARB1 KMT5B SAT1 IFI44L GALNT18 AHNAK SRRM2 RUNDC3B HSP90AA1 GUK1 KIF5B RBMS3 PLXDC2 RPS15 PRELID2 CDK17 MT-ND4 PPARD SLC1A3 DOCK4 NR3C2 GALNT15 MERTK YBX3 VTI1A SHC2 TNRC18 FTL CAMTA1 MIDN ITPR2 RPS8 IER2 LIMS2 A2M HSPB1 HNRNPDL PREX1 SEC14L1 ZBTB16 CHST11 RAC1 HECTD4 PTMA RPL34 SAMD4A NLRP1 S100A10 ACACB EIF4G2 SPARC ANXA3 IFITM3 MAPKAP1 LPAR6 TRPM6 ZNF366 TTBK2 UPF2 RBFOX1 MAP4 PABPC1 TMEM184B CDC14A EPB41L2 MCF2L SYT1 RNF130 MYL6 RERE LAMA2 SLC7A11 PACS1 RPL19 SYNE1 FRMD4A RPL5 GRB10 SLC30A1 WASF2 TCN2 CCNY RPL11 FNBP1 RPS6 TM4SF1 DIP2B PKD2 WWTR1 SERINC3 RNASE1 HMGB1 GOLGB1 SRSF7 CTBP2 TPT1 PDXK SLCO4A1 PRKCA CGNL1 GNAS PPP2R5C CDC42BPB TUBA1B RPL41 ARHGAP26 RPL13A CPE MX1 MAML2 SPOCK2 BCL2L1 DIP2A MYO9B TNFSF10
Column: ADVS-12-e05779-s005.xlsx-Endothelial_cells-Unnamed_0

Genes (1138): MBNL2 UBE4B PHF21A ATP2A2 MAP3K5 SIRAL2 GAN SNCAIP NAA25 ICA1L FAM168A ACAP2 TM9SF3 STIM1 GINS3 GABRG1 MKLN1 FBN1 BNC2 APC DLG2 TFDP2 VIM FAM193A RIC1 LCA5 ADCY2 RASSF9 ANKFY1 BTAF1 NME3 CALM2 PAMR1 ARHGEF9 KLHDC8A RAPGEF2 CFAP96 TEX15 SYT16 WDFY2 CADM2 FMNL2 INTU TRRAP MYO16 CAPZB RPS15 KIAA1549L ADAMTS17 CATIP SEC24B KCTD16 ADD1 ITGB3BP LUZP1 USP47 MAP3K4 ARHGAP18 HSP90AB1 TIAM1 FBXL4 ARID4A MTHFD2L TNNI3K SPATA17 SENP6 TIAM2 SCAMP4 EFHC2 RAB6A ITPR2 CACNA1C TCP10L CRIP2 PTMA SETD5 SPICE1 RPL36 GON4L PTK2 MLEC CIMAP3 RSRC2 RTN4 CNTN3 PPFIA1 BICD1 MT-ND3 MYO15B INPP4A CTXN1 FABP6 C8orf34 RASA3 ANKFN1 LINGO2 AHCYL2 ANKAR TRDMT1 CHM ACYP1 AK7 COX4I1 TMT1A PABPN1 GTF2I DOCK4 UTY DAW1 SNCA RBM25 CFAP77 PPP1R10 ADAM22 FZD3 STX18 HSP90AA1 NAV2 DRC7 AGPAT5 UQCRB PFKFB3 CSMD3 INTS3 TACC1 ECT2L FAM171A1 AXDND1 VPS41 TMBIM6 SQLE NPEPPS DDB1 COL4A5 PPP1CB BTBD9 DST GNG7 FAM110B EHMT1 SPEF1 ARHGEF4 TP53BP1 NOTCH2 GREB1L EMSY RPP38 TYMP CKB PZP ST3GAL3 SGMS1 MEMO1 RNF115 PRDX1 HERC4 EPS15 PRKX CNTRL UBA5 DPYSL2 CIRBP BBS9 CTBP2 LMBR1 PALMD ASB3 PEX5L TMEM108 ABCA1 LARP4 PDE4DIP SPECC1L OPA1 CFAP74 IGFBP7 PRPF40A ATP9A RB1CC1 ATRX PRKCA CFAP90 DENND6B SORL1 DDX3Y KIAA1671 BLTP1 SSPN USP54 TUFM PKM DYNLT1 ZRANB1 ZHX3 FOXP2 TNPO3 LEKR1 ZNG1E STXBP4 SYMPK DCBLD2 ZNF644 CABIN1 FKBP8 UBR4 HSPBP1 CNTNAP3B ACTB FBXW4 DNALI1 ATP2B2 DZIP3 CDYL CFAP157 DYNC2LI1 NME9 MPHOSPH9 RSBN1L GFAP UVRAG FNBP1L TUBA1A LEF1 GRIK1 ARL17B HDLBP HSPB8 TMEM178B RPS27A KCNK13 ATL2 SLC25A37 B2M UBE3C SGIP1 ENKUR TOP1 STXBP5L DNAH10 NRCAM PRDX5 KAT6B IL6ST CD164 FHL1 LIMK2 HSBP1 ORMDL1 GPR162 SAFB2 IQSEC1 QKI RPL3 TMEM59 CMIP ADD3 VWA5B1 TTLL3 BBOF1 PNISR ADGRA3 SRI WSB1 DIAPH3 NR3C1 SPECC1 KANTR VAPA FBXO16 TPPP3 IFT52 ITPR1 MAP7 FMN2 KIAA0319 LYRM4 PCSK1N ABHD18 TRDN MTURN CFAP65 CCDC60 CEP290 DCLK1 CAMK2G BCLAF1 CFAP97 CSRNP3 DHRS7B CNTN1 RHBDD2 BRD4 NTM ITSN1 BBS2 ZNF862 NXN ANKRD30BL ARHGEF10L MYL6 FAM76A ATP6V0A1 GYG2 FAM229B ADAM10 PIK3CB GALNT8 LUC7L3 KCTD17 MNS1 RPL11 MDN1 ILF3 ACTG1 PLEKHA7 DROSHA PLEC FILIP1L MNAT1 ROCK2 FAT3 ZNF280D CDC14A C11orf16 GAS6 GSTP1 HEATR5A RPS2 CDC14B AGTPBP1 MAN1C1 CIMIP2B ABR DYNLRB2 CSGALNACT1 ID4 VWA3A MT-CO3 MED13 CD24 CHORDC1 ATF7 HKDC1 SENP5 SAMD4A RAF1 MFHAS1 USP39 COL5A1 LRRC49 SMARCA2 CFLAR ERI3 RPL7A CFAP45 DPP7 TJP1 GALK2 CHD9 ANKRD36C OPHN1 CFAP276 C7orf57 DMXL2 TMEM163 BMPR1A MEAF6 RPS14 ZNF98 SNTG2 STOML3 SH3PXD2A TXNRD1 HNRNPA2B1 TAOK3 FTH1 ZNF532 PLP1 ZMIZ1 GNA13 STRBP SUGCT PARD3B NPAS2 COX7C TEKT1 STARD9 BCL6 ELN KIFAP3 CCDC78 PTPRE MBTD1 USP45 KIF2A RBFOX1 ARID1A NSMF CFAP53 BAIAP2 UBN2 NDUFA10 RALYL ASH1L WAC MT-CYB KDM5A GABRG3 TSC22D1 PLPP3 LAMA2 ZBTB16 ACACB CDKL2 APPL2 SWAP70 UTRN RBBP4 GALNT2 PAQR7 ROPN1L PTOV1 IGFBP2 SORBS1 CD36 ATG10 PTPRJ OXR1 SORT1 FGD6 RARRES2 REPS1 SCPEP1 JUN BRD10 C11orf65 HMGB1 CFAP144 FAIM2 SPPL3 ENOX1 AKAP19 VEGFC STK33 KIAA0753 CATSPERD TSPAN5 CACNB2 FSD1L RALGPS1 PTPRC SORCS2 ITPKB ANKIB1 SPATA7 CDHR3 CFAP58 AGAP1 SLC18B1 ABLIM1 CALM1 MZF1 PRH1 ADGRL2 IGSF11 PRKG1 GABARAP GCFC2 MSI2 SFPQ MAP3K19 SMC6 FAM227A FRMD5 SYT17 DLEC1 NALF1 AEBP2 FRMD3 GFPT2 CDH4 GMPR CRTC3 SCAF8 ZDHHC11 LMO3 SGK1 IRS2 SLC7A11 USP32 RPS7 FBXO15 SLC1A3 HSPA1B ANKRD12 MT-ND1 NLGN4Y ITM2C LRRC46 ODF2L SLC3A2 SF1 MT-ND2 SCMH1 DOCK1 KANSL1 ST6GAL1 FOXO3 KIAA0232 SLC39A10 PRDM5 HACD3 IGSF9B SCIN DYDC2 RPL37A PDE7A NFAT5 BCAR3 ST6GALNAC2 ARHGAP26 ATP6V0E2 KAT6A KALRN CFAP210 TTLL5 CLXN SYNE1 SECISBP2L SLC16A12 PLCL1 MLLT1 BTBD3 LRRC3B HDAC4 ELF2 HYDIN ARFGEF2 UMAD1 WDR49 DRC10 TPM1 MAST4 EPB41L2 SNX29 SEMA3A SATB2 MT-CO1 CDK6 ATG7 PSD2 ADAM12 CHCHD10 SMOC1 ANKUB1 MT-ATP6 MUSK MDH1B RPL8 S100B AHCTF1 HUWE1 DAPK1 MMP16 ZFTRAF1 CAPS MT-ND4 DHX30 CXCL12 PDCD4 SETX SRRM1 ZFAND3 MOK MKX ITGB4 C1orf159 EP300 LIFR MYO9A B3GNT5 FYN TCF25 RPL30 ANXA1 KCNJ16 ENO4 LPGAT1 PLTP PRPF40B TLN2 CMSS1 GABBR1 SPAG6 HMBOX1 LCA5L WDR6 CST3 RABL2A ARHGEF11 PDE7B RAMP1 SAXO6 RGS6 NRXN3 KCNMB2 ATXN7L3B NRXN1 RAB10 PDE4B STX8 MTA1 RPL28 MT1E PTPRM CD109 PRR29 SLC38A6 TMEM47 MDFIC CLIP4 HSPA8 FBXO36 SPAG1 KLKB1 ENTPD2 CCDC88C ZFP36L1 ACAD11 PCYT1B DYNLL1 HMGN3 ZMYND10 AHNAK CRIM1 RPL34 STXBP5 SYNE2 LRCH3 CCDC24 CADM3 SLC47A2 CTSV COXFA4 GALNT13 TMEM123 MYLK3 PLXNA2 SVEP1 MED13L ADCY8 PI4KA KDM3A NCOR2 EFCAB11 PPP1R12A HSPE1 FANCC TSPAN3 G3BP1 SSBP4 EXT2 SPA17 FBXL20 CFAP46 BAZ2B ZRANB2 SLC1A2 SEMA3D RPL18 CACHD1 RSF1 RPL13 ZNF395 EFEMP1 SCLT1 NNAT SLC22A17 NOS1AP CCDC102B MT3 CIT CFAP99 MAPK15 SRCIN1 PRKDC ADGRB3 TAOK1 NELFA REV3L ANTXR1 MPC1 SPTAN1 VPS13D MEGF9 SASH1 KMT2C RNF19A PPIG NRG2 RIF1 NBEAL1 DDR1 NSRP1 NFASC SLIT2 SNED1 SNRNP70 DDX46 ATP1B1 AHCYL1 SPAG16 LSAMP HSPH1 SLC14A1 EPHX1 GSE1 AKT3 PRDM16 CLTC NTS ALDH7A1 GPX4 DRC9 TRAPPC9 SUN1 GAB1 ZMYND11 HSD17B12 DNAI2 CETN2 ARHGAP5 GRIP1 NUDT3 ANKRD11 CCDC170 ZNF717 TMEM254 ZHX2 KIF1A CERS6 ZNF638 LRRC37A3 CFAP73 ZFHX2 MGST1 PIK3CA GPBP1 BRI3 SPMIP6 MACF1 SLC16A9 FARP1 PLCB4 GOLGB1 COMT MT-ND4L IGF1R MTX2 ARHGEF12 USP9X SON RASSF8 C20orf96 XPO4 NMD3 UPF2 NALCN CYTH1 NME5 RPL5 DYRK1A OSCP1 ARHGAP6 RALGPS2 STAT3 UBE2E1 CAB39L DOC2A RPL10 SLIT3 AK9 IFT54 FAM81B CDC42BPA FNDC1 NAV3 NAA15 CDC42 SCYL2 NOXA1 TP63 BAIAP3 TRIM9 TMEM59L FAM174A ALG13 GNAO1 CHST11 PPP2R5E WDPCP TGFBR3 FAM13C PROS1 GPR37L1 TTC28 KCNIP4 DOCK5 MT-CO2 AVL9 SRRM2 MOB3B ANKDD1B ETNK1 SOD2 SERF2 RBFOX2 COL28A1 RPS8 INTS6 PSAT1 CDH20 PPP6R3 IFT27 EPB41L4A NPIPA1 NAALADL2 CSMD1 PKD2 RPLP1 ARHGAP10 MYO6 BDP1 DIP2C NOVA1 ATP1A2 GBE1 FAM227B GALNS CDK12 CCNY SARAF TNRC18 NCAM1 LONRF2 GNB1 FOXJ1 FTL SPAG8 TMEM232 ZNRF3 PEBP1 MAP4K4 SLC27A6 CDH2 MPRIP NICOL1 SPTBN1 SH3D19 OFD1 PTPRG AASDH CCDC88A LRRN1 SERP1 RPTOR TMEM219 MAOB DNM2 VCAN PARD6B LRRC74B ARNT2 DPY19L2 HNRNPF C10orf67 CADPS2 DPF3 NDST3 COL11A1 ZEB2 MKRN3 PFKP ATRN BAZ1B GULP1 OTUD7B MDH1 LMNTD1 JKAMP ATP13A3 PITPNC1 TEX26 PRKAG2 IKBKB P4HTM TOP2B ZFPM2 MAPK8IP3 B9D1 KDM6A RBM33 DNER GTF2IRD1 ARHGEF26 CAPN2 PIH1D2 BSG POU2AF1 TAF1B PLCB1 NOL4 CIMIP6 PELI2 CLIC6 NR2F1 TSNAXIP1 PGAP1 LRIG1 PUM2 PTRH1 CLU ACTN4 TRIL TEAD1 GPI CD63 HERC1 UBR5 PPIL6 PPP1R14C EPM2AIP1 TUBB2B SUCO CAMK1D HNRNPU RPS19 CDK5RAP2 ZC2HC1A DNAJB1 CFAP61 IDS COL5A3 UIMC1 NT5DC1 CFAP44 EXOC5 MACROD2 GALNT3 CIMIP5 NPHP4 USP9Y ERBB4 CD81 ZXDC MT2A PON2 VPS54 CAMKMT HDAC9 GAPDH TTLL9 PTEN DRC3 LMO2 PRRT2 CREBBP DNAH2 RPS28 IFT122 USP53 SRSF6 TOM1L2 SLC30A9 RPGR TRIM2 SLC39A11 RERE GOLGA8B AK1 KIF16B TUBB4B LRGUK CCSER1 BASP1 LUC7L2 CHCHD2 SUGP2 SKIC3 EFCAB10 HIPK2 BBOX1 ESYT2 CUL4A RGL2 DTNA ARK2N TBCD EXPH5 ITM2B ADCY9 LRRIQ1 CSNK1E GRIK4 NCOR1 RCN2 RPS27 EFHB AGBL2 CALY ERGIC3 LTBP1 STPG1 BMP2K THOC2 SULF1 AGT PPP1R42 BPTF ROR2 GOLIM4 SLC25A3 DOK5 DYNC1H1 SEC62 TULP4 VPS13C NACC2 PPP2R2A ENPEP TMEM67 FNDC3A ITSN2 RAB11A GAS7 MED27 SREBF2 MAGED1 EIF1 RPS6KA5 CDRT4 GAREM1 PKNOX2 DDX5 RNF216 MLC1 CIMAP1B ARL15 SIK3 UBE2E3 CSNK1G1 KCNMB4 DGKI CCDC180 CHD6 COX6B1 RPRD2 PRKCE ARHGAP44 IWS1 RPL19 ZC2HC1C DSE MAP1B ZNF487 PAIP2 DNM3 GRID1 SRP14 WDR70 NME7 R3HDM1 RTN3 SLCO3A1 RPL35A SIPA1L2 COQ4 SPIRE1 KCND2 ITGA2 CLEC16A ZSCAN5A SMARCC1 RAPGEF6 VCL HNRNPDL GLG1 C5AR1 ZEB1 ZNF423 CEP350 RAVER2 FUT9 PTGDS KLF12 BCO2 JUND SNX14 WDR19 FGFR1 FAU LRRC23 C21orf58 AMZ2 CAMTA1 SAXO4 RPS24 SPARCL1 AGBL3 NSMCE2 TBC1D22A SCD5 DNAH5 CAMK2D DNAH1 TCF7L2 R3HCC1L RABGEF1 EXT1 ABCC4 SKP1 TTC17 FAM181B FOXO1 MGST3 ZCCHC7 DMD RAPGEF1 HERC2 TBC1D8 BBIP1 EEA1 WDR11 HSPA1A PFDN6 IQCH PRP4K OSBPL1A
Column: ADVS-12-e05779-s005.xlsx-Ependymal_cells-Unnamed_0

Genes (988): CAMTA2 AGAP3 RXFP1 LRRTM3 ABR KCNAB1 NAALADL2 BRINP2 PRKCZ RIN2 MED23 FAM217B PDPK1 WDR82 APLP1 VSTM2A ALDH1A2 GLIS3 MEF2A PRH1 RPS27 TUBB2A ELMOD1 KCNQ5 PPFIA2 STXBP1 ZNF385B AKAP11 DIRAS1 RAPH1 TPT1 ATAD5 TTC9B CDH8 CAPNS1 STAT4 ZMYM3 PCDH9 IL1RAPL2 CMC2 C1orf56 WSB1 GAB1 MBOAT7 SFI1 BEX4 DHFR RAB9B ITGA7 STRADA MT-CO3 SPTBN4 ARK2C PPIA B4GALNT4 SEMA6D TSPYL1 SLC22A17 ANGPTL1 SLC4A7 RIMS2 NUAK1 SLC4A4 INPP5A NEGR1 PNMA2 BIN1 CANX RPS6KA5 EPHA5 GRIA1 CIT FEM1B PDIA2 ZDHHC11B SDK1 STXBP5 HSPA8 RPS24 RGS4 RPL31 MBNL1 KHDRBS2 CBLN2 TSPYL2 RBMS1 GDI1 GALNTL6 SPATS2L RPL8 TRPM3 PRKAR1B DGKZ BCL11B TSPYL4 BTBD9 BAIAP2 CTBP1 TIAM1 IQCK ASB3 RNASEK PTOV1 KAT2A MED12L MAP1A ITPR2 SV2A HTR4 RPL32 RPS4X ZNF536 PDXK SLC12A5 SYN1 KCNAB2 RPL6 MFSD6 DOCK4 PDE8B ENOX1 CDIP1 SORCS1 RPL3 RPL13 DPF3 SPECC1L RPS7 GNAS AGBL4 RPLP2 LMBRD2 KLHL2 FHIT ACAD11 FSD1 GALNT9 ERC2 JUND LGI4 NDUFB4 EIF1AX DOCK10 ATXN7 COL6A1 DTD1 RPL12 RPS13 STMN3 MTURN PURA CLSTN1 SH3GL2 COX7A2 TIAM2 AK5 DNAJC5 FLRT2 RPL7A TRPM2 PDE1C RBM4B SPOCK3 ST3GAL3 DAPK1 APBB1 ADAM17 CAMK1G RPL10 MMD2 OLFM3 ADAMTS16 NPIPB5 LRP4 UBQLN2 SYNPR TUBA1B ZNF814 POMP PRKD1 SEMA5B CHD5 FXYD7 PPFIA3 ENO2 RSPO2 SRCIN1 SRRM2 RASGRP1 SNX14 RUNDC3A SOX5 SKP1 CTNNA3 CLDN12 KIAA1549L NEK10 FAT3 REDIC1 IL7 SYNGR1 DPY19L3 GRIN2B MPDZ ARAP2 PCDH7 RAPGEF5 KLC2 RCAN2 ACTN4 CHMP3 HERC2 GRIN1 CPNE5 SRSF6 CEND1 SAT2 PYGB FUT9 PKM RPS27A SEC62 KAZN NTM NRGN SEMA3A CDC42SE1 LYPD6B CDHR3 RAB30 INA ISCU MAN2A1 DTNA DGKG EFNA5 ELK1 PKNOX2 ANKRD24 ATXN7L3 CIAO1 ZNF565 CACNB4 COX7C ANKRD33B TCF12 BAIAP3 EIF5A SIRPA NACA KIFC2 FRMD5 RPL34 HDAC4 TMA7 ANKFN1 OLFM1 CDH9 ADAM22 ASXL3 NUDCD3 DRC2 SH3GLB2 PTPRD RFX3 PRNP PARD3 PPM1L RHBDD2 RORB ANKUB1 POU6F2 GPC5 DNAH9 WBP2 HS3ST5 INPP5F DOK6 CACNB2 TANC1 CHN1 KLHDC3 LRRC37A3 TNK2 GALNT18 PSAP DKK3 RASGEF1B SIN3B TTBK2 PSMA1 RPH3A NTRK2 RAB11A UCHL1 NDUFB1 DPYSL2 ATP6V1B2 P2RY14 PLD3 SPCS1 ELAVL4 GABARAP NAV3 PLGLB1 CSGALNACT1 WNK1 CDH13 ARL17B PDE4DIP MTDH PKD1 ACTR1A PROX1 TMEM200A RAD50 CLSTN2 COLEC12 FAM153A TMEM245 STXBP6 RPS28 UBA1 TFDP2 ACAP3 RGS11 ELMO1 PDE4B NFIB CLPTM1 FIGN RPL38 FAU NLGN4Y SMPD4 RCN2 CROCC IPCEF1 TRPC4 CTNNA2 MAP1LC3A SAFB2 FAM149A CCND3 ITPK1 TPPP DIAPH2 GNA14 CHRM3 DSCAM GSK3A ARPP19 SKIC8 MAP2K7 NRG1 SRRM4 SUB1 CSNK1G1 BAIAP2L2 UNC5C PTPN9 EDIL3 EPB41L1 NAPG HHIP RECK SAMD3 PCDH10 MDH1 CYP7B1 PLCG2 MLIP UNC13C VEZT RAB6B RAP2A CNTNAP4 BTNL9 AHDC1 RPL9 C11orf58 PPFIA4 ZMAT3 RANGAP1 ARHGAP32 CAMKK2 SESN1 SULT1A1 SNCB LRFN2 TMEM63B RPS8 CRLF3 MT-ATP6 PTPRA KCNA2 ST18 EIF4A2 DMTN HMGN1 AMMECR1 SLC6A7 STRADB FTH1 MAST3 DPP7 PTPRK ATRNL1 BSG COL25A1 NIPAL2 RPS26 SH3RF3 DNAJB2 CCPG1 NRN1 NRP1 CLU POLN SIPA1L3 PCDH15 EPHA7 MT-ND1 JAK1 BDNF L3MBTL4 SPRED1 MT3 RALYL NFIA ADGRB3 CCNC TOMM7 RTN4 ADGRL1 FAM184B CLCN7 PDE5A CACNA1A TSPAN5 HSP90AA1 LMBRD1 NOL7 PCNT MT-ND5 STS CTNND2 STX1A PRB2 CORO2B CNTN4 MAPK8IP1 NAPB TRMT11 PDZD2 PHTF1 LUZP2 FAIM2 CTIF CADM3 BEX1 MAPK11 RPS3A KCNT1 KITLG KHDRBS3 ACADVL PTGR1 UBE3A CXXC5 EEF2 RAB11B PFKL ELAVL3 PPP2R1A RASD1 IDS HGSNAT MAML2 SFXN5 MAML3 PNISR SLC9A6 TNPO2 RABL6 ZNF302 LRRC37B UMAD1 PIK3R1 ARHGAP10 RNLS RUSC2 ANAPC10 TDG DYNC1H1 TIMP3 ADD1 PPM1E SLITRK4 ADAMTS19 MAPK8IP3 PHYHIP RPL18 ASIC2 HTR1E ADRA1B LINGO1 ICA1L FNDC3A MT-CO1 SLC17A7 GSG1L EFR3A ATP6V0A1 PLPPR4 GLRA3 TPM3 CPLX1 RPL37 CNTN3 GRID2 LMO4 HGS RIMKLB NLRP1 SYNPO2 NDUFA5 RPS14 TOX SYNGR3 SCRN1 SRGAP2C FAM13A UNC5D SLIT3 STAMBPL1 DLG4 DPP10 FASTKD2 ATP2B2 TYRO3 KIF1A FHL1 HSPA12A MBP UNC13A FILIP1L LNPEP TMEM132A RPL19 ABCB1 SV2B GNAL R3HDM2 HPCAL1 SLC47A1 MEF2C ITPR1 GALNT14 SESN3 PLPPR1 PEA15 SRRM3 NAIP NPTX2 REPS2 PRKCSH EPHA3 SHC2 RC3H1 MT-CO2 NFIX HNRNPA3 ZNF804B FMN1 GTF3C1 RNF208 MICAL3 SYTL2 HNRNPH1 DNM1 HS2ST1 PTPRS ACTB AMPH GIT1 NCOA1 GTF2I STAU2 DTWD1 PCBP1 FOXP1 ABHD17A GRAMD1B VSNL1 BRD4 STAT1 SPON1 SOBP DUSP8 RPS12 RPL37A CRELD1 PIP4K2B PCSK5 GOLT1B FSTL4 PTPRZ1 ADGRA1 NDFIP1 BMPER KNDC1 ATP6V1E1 SNCAIP BRINP3 TPD52L2 NAP1L2 ZFPM2 DDAH1 CES4A BASP1 SLITRK5 RPL30 PSMA7 NUMA1 GRIP1 MSRA FGF17 HPCA MT-ATP8 CHST11 USP9Y JPH4 PPP2R2C USP22 NUDT4 MGAT5 LRRK1 CEP290 BTD SLC24A3 HMGN3 SPOCK2 KIAA0930 ERCC8 NUCKS1 NMNAT3 ZER1 DYNLL1 NT5C2 NSF GNAO1 CREBRF CDH11 IRS2 MTUS2 TRAPPC13 STARD13 RPL21 BLCAP INF2 CHST9 JAG1 GLCE MLXIPL MAPK10 PALM MEMO1 RPL5 DYNLL2 ADRA1A RPS21 CHGB HAPSTR1 SLC6A17 NDRG4 FAM227B TULP4 RALGPS2 FGF14 MAPK8IP2 FSTL5 SHISA6 KIF2A ZBBX KCNH7 MT-CYB DAB1 FNDC3B CDH12 SATB2 CACNA2D3 KCNMB2 MAP1B NRXN2 CCDC47 FAM185A BTF3 DYNLRB1 SCAMP5 MPPED2 GPC6 RASL10A ST8SIA3 BNIP3L SARAF CREBZF OSBPL1A RPS23 AGRN PGAM1 PTS HS3ST4 MGAT5B GRM1 SERPINI1 COL24A1 SS18 TUBB4A PDE4D COL5A2 REV3L CKB RABGEF1 FBXO34 ORMDL1 SGCE ARGLU1 ABCA2 HECW1 CCDC92 UPP2 SMG1 CACNA1E BAZ2B KHDC1 FCHO2 MGST1 FGF12 MTF2 MCF2L RPL35A TUBB CRIM1 MGAT4C SUMF1 PLXNA4 EHMT1 RIMS3 RORA TLL1 THRB ARPC2 NGEF BSN MTCL1 PRKCB FOXO3 NCDN COBL MAPK3 RPL24 ACVR1 ZNF721 ACIN1 CAMK2A ITSN1 AP1G2 PTPRT ST7 MT-ND4L ACVR1B TMEM132D CLIP3 ST8SIA1 THSD7B PLEKHA1 MMD GABRB2 TESPA1 MAGI2 TCP10L ITGA8 ZNF608 CPLX2 SEMA5A PCBP3 CUX2 ANKRD12 LRRK2 GAS7 SULT4A1 EFR3B CDKL5 ANO5 R3HDM1 ASPNAT CASKIN1 DDX24 TXN BEX2 CABP1 NELL1 PLEC MAZ LRRC3B RPL28 CDH20 KCNH5 SUSD4 RBM4 PDZRN4 CMIP RPS18 RPL36 ARHGAP26 NNAT ADGRL3 TRHDE LTBP3 RBM6 AMY2B FASTK SYN3 HYDIN CDH10 GRIA4 USP47 PTCHD4 SLC26A3 NCAM2 PRUNE2 CCNI SNPH UST PDZRN3 ADGRB1 MRPL57 GABRB1 ANKS1B TOM1L1 MIB2 FZD3 LRRTM4 RPS15A PNPLA6 C8orf34 RPL11 KCNQ2 RAPGEF6 RGS6 CSNK1E MYO5B KSR1 BTBD8 RTN3 YWHAG TUBA1A CNTNAP2 PRRT1 OXR1 KLHL5 CADPS2 PCBP4 ZNF280D SYNPO STX1B USP11 ATF7IP2 TOLLIP KCTD8 TMEM178B XRCC4 FBXO44 RPL7 RPLP1 ZBTB20 HINT1 EPB41L3 ARID5B NECAB1 OTOGL NKAIN3 ATN1 TRMT10B MAK SERINC1 NDUFB2 NFE2L1 KCNT2 CD46 SRSF10 PACS1 BBLN SERINC3 EEF1A2 CDK5R1 CHGA GULP1 C1orf115 HIC2 RFX4 PDP1 MT-ND3 RPS15 PTK2B ZNF10 GOLGA8A EPHA6 THSD7A SNAP23 MT-ND2 SEMA6B MT-ND4 COL19A1 LRFN5 PAPOLA PDZD4 SLC38A1 PPP5C COXFA4 NTNG1 SSBP3 SLC25A29 DECR1 MAGI3 SHISA9 ARHGEF25 EPHB6 NUFIP2 FKBP8 IAH1 PRKACB TAGLN3 UQCR10 PTPRN MRI1 HOMER1 ZEB1 EPB41L4B BRSK2 MAPRE3 ROBO2 DOC2A GALNT13 UQCRB LAMA2 ZBTB4 RPL10A SPHKAP IGF1R HTR2A GABARAPL2 SYT1 TMTC2 GABRA1 SPARCL1 LUC7L2 NQO2 ABCA10 URGCP MAST1 CALN1 NAP1L3 PRKD3 MADD RBMS3 GOLGB1 RPS25 CEBPD TBCD PLCB4 TNIK NPY1R YWHAH RPL14 ATP1B1 DGCR2 FOXP2 WTAP THY1 ARHGAP44 ACTR3B MAMDC2 ELAVL2 PRPF19 NDUFA3 SLC35F4
Column: ADVS-12-e05779-s005.xlsx-Excitatory_neurons-Unnamed_0

Paper: PMC12591157 (part 1 of 2)
